Paper: PMC2948942
Source: Rummagene, which extracts columns of genes from supplementary tables. Genes are given as human symbols even where the study used another organism, and not in the table's order.

Column: PPAR2010-794739.nxml--Unnamed_0
Caption: transcripts related to lipid metabolism, inflammation, and xenobiotic metabolism, including the CAR inducible gene, Cyp2b**10**  Average fold change for genes related to ribosome biogenesis following a seven-day exposure to Wy-14,6431, PFOA1, or PFOS in wild-type and PPARα-null male miceSymbolMRPL12MRPL13MRPL17MRPL23MRPL33MRPS12MRPS18ARPL10RPL10ARPL11RPL12RPL13ARPL14RPL17RPL18RPL18ARPL19RPL21RPL22RPL23RPL24RPL26RPL27RPL27ARPL28RPL29RPL3RPL30RPL31RPL32RPL34RPL35RPL36RPL37RPL37ARPL38RPL39RPL4RPL41RPL5RPL6RPL7ARPL9RPS10RPS11RPS12RPS13RPS14RPS15ARPS16RPS17RPS19RPS2RPS20RPS21RPS23RPS24RPS25RPS26RPS27ARPS27LRPS28RPS29RPS3RPS3ARPS5RPS6RPS8RPS9
Genes (69): MRPS18A, RPL35, RPL29, MRPL23, RPL31, RPL12, MRPL33, RPS27L, RPL17, RPS3A, RPS13, RPL21, RPL28, RPL23, RPS6, RPL6, RPL10, RPL7A, RPL13A, RPL22, RPL27A, RPL27, MRPL13, RPL10A, RPL11, RPL18A, RPL26, RPL5, RPL37, RPS29, MRPL12, RPS27A, RPS9, RPS16, RPS3, RPS26, RPL36, RPL19, RPL14, RPS21, RPS20, RPS10, RPL39, MRPL17, RPL4, RPS17, RPS24, RPS25, RPL38, RPL32, RPS8, RPL3, RPL18, MRPS12, RPL37A, RPS23, RPS19, RPS11, RPS15A, RPL9, RPS14, RPL24, RPL30, RPS12, RPS5, RPS28, RPL34, RPL41, RPS2
